Source: Rummagene, which extracts columns of genes from supplementary tables. Genes are given as human symbols even where the study used another organism, and not in the table's order.

Genes (7): ATP5PF, F2, F3, F5, F7, PRB3, RLN2
Column: 12889_2025_24181_MOESM2_ESM.pdf-1-Unnamed_0

Genes (5): C12orf57, C5, C6, C7, C9
Column: 12889_2025_24181_MOESM2_ESM.pdf-10-C4

Genes (7): C12orf57, C5, C6, C7, C9, PLAC8, SUPT20H
Column: 12889_2025_24181_MOESM2_ESM.pdf-19-C4

Genes (7): ARHGEF15, C2, C3, C4A, C5, C6, C7
Column: 12889_2025_24181_MOESM2_ESM.pdf-23-C1

Paper: PMC12366126
